Gene lists read by software from the paper's tables and supplementary files (Rummagene). Names were converted to human gene symbols, whatever the organism studied; row order is not kept.

Genes (5): ABL1, FYN, MET, JAK1, TGFBR1
Column: fchem-07-00920.nxml--Kinase
Caption: et al., 2009, Tyro3 (Powell et al., 2012), and Mer (Gajiwala et al., 2017). **Table 11**  The docking scores for the compound R5 against ALK5, ABL1, FYN, JAK1, MET, Tyro3, and Mer according to the GOLD, MOE, and AutoDock softwareALK5ABL1FYNJAK1METTyro3Mer

Paper: PMC7010640
